Source: Rummagene, which extracts columns of genes from supplementary tables. Genes are given as human symbols even where the study used another organism, and not in the table's order.

Genes (1434): A2ML1, AANAT, ABCA7, ABCD1, ABHD14B, ABL1, ABLIM3, ABTB2, ACACB, ACADL, ACE2, ACER1, ACO2, ACP5, ACSM1, ACSM6, ACSS2, ACTN2, ACVR1C, ACVR2A, ACVRL1, ADA2, ADAM17, ADAM29, ADAMTS1, ADAMTS13, ADAMTS16, ADAMTS18, ADAMTS5, ADCY4, ADCYAP1, ADCYAP1R1, ADD1, ADD2, ADGRD1, ADGRG4, ADGRL2, ADGRL3, ADIPOQ, ADM, ADORA1, ADORA2A, ADORA2B, ADRA1A, ADRA1B, ADRA2A, ADRA2C, ADRB2, ADRB3, AGER, AGT, AGXT2, AHCYL1, AHSP, AICDA, AIF1, AJM1, AK4, AKAP13, AKR1B1, AKR1B10, AKT1, AKT2, AKTIP, ALAD, ALDH1A2, ALDH1L1, ALDH1L2, ALG10B, ALK, ALMS1, ALOX15, ALOXE3, AMER1, AMFR, AMIGO1, ANAPC1, ANAPC16, ANGPT1, ANK3, ANO1, ANO3, ANXA6, AOC1, AP3D1, APC, APOA2, APOA5, APOB, APOBEC1, APOBEC3C, APOBEC3G, APOD, APOE, APP, AQP1, AQP3, ARC, ARFGEF2, ARG2, ARHGAP35, ARHGAP42, ARHGEF15, ARHGEF18, ARHGEF19, ARL3, ARL6, ARL6IP5, ARNT, ARRB1, ARTN, ARV1, ASPM, ASS1, ASTN1, ASXL1, ATAT1, ATF2, ATF6, ATG16L1, ATG7, ATM, ATOH7, ATP13A2, ATP1A1, ATP1B3, ATP4B, ATP5IF1, ATP6V0A4, ATP6V0C, ATP6V0D1, ATP6V1B1, ATP6V1G3, ATP7B, ATP8A2, ATP8B3, ATXN2, AUNIP, AURKB, AVPR1A, B3GALT1, B3GNT2, B3GNT5, B4GAT1, BABAM1, BAD, BAG6, BAIAP2, BATF2, BBS2, BBS7, BCAR3, BCAS3, BCCIP, BCHE, BCL10, BCL2, BCL2L1, BCL3, BCL6, BECN1, BEND6, BEST2, BET1L, BHLHA15, BLM, BLOC1S2, BMERB1, BMP10, BMP2, BMP5, BMP6, BMP7, BMPR1A, BMPR1B, BNIP3, BOD1L1, BRAF, BRCA1, BRK1, BTBD18, BTG2, BTLA, BUD23, C10orf90, C17orf75, C1QBP, C1QTNF2, C2CD5, C3, C9orf78, CACNA1C, CACNA2D2, CACNB4, CACNG8, CALCA, CALHM1, CALM1, CALM2, CAMK2D, CARD9, CARF, CARM1, CARMIL2, CASP8, CASP9, CASR, CAV1, CAV3, CBARP, CBLIF, CBLN4, CCDC88B, CCK, CCL1, CCL18, CCL21, CCL25, CCL5, CCL8, CCNB1, CCND3, CCR1, CCR2, CCR6, CCT3, CCT4, CCT6B, CCT7, CD160, CD19, CD244, CD300A, CD36, CD38, CD40, CD46, CD55, CD63, CDC23, CDC42EP2, CDC42EP3, CDC42EP5, CDCA5, CDKL5, CDKN1B, CDON, CDX2, CEACAM1, CEBPB, CELF3, CELF5, CENPA, CENPI, CEP192, CES3, CFL1, CFL2, CFLAR, CFTR, CHADL, CHD7, CHEK2, CHFR, CHGA, CHMP1A, CHMP3, CHODL, CHRM3, CHRNA1, CHRNA3, CHRNA5, CHRNB2, CHST11, CHUK, CIB1, CKS2, CLASP1, CLASP2, CLCA1, CLCF1, CLCN3, CLCNKB, CLDN18, CLDN3, CLDN5, CLEC4A, CLEC4E, CLN6, CLNS1A, CLPX, CLTB, CLTC, CLTCL1, CLU, CMKLR1, CNIH2, CNMD, CNOT6L, CNOT7, CNTN2, CNTNAP1, COL16A1, COL26A1, COL3A1, COL4A3, COL5A2, COMMD1, COPG1, COPS3, COPS5, COPS8, COPZ1, CORO1A, CORO1C, COX7A2, CPLX3, CPLX4, CPSF3, CR2, CREM, CRHBP, CRHR1, CRK, CRKL, CRY1, CRYGD, CSF1R, CSF3, CSK, CSNK1E, CSNK1G3, CSNK2A1, CSNK2A2, CSTB, CTNNA1, CTSS, CUTC, CUX2, CXADR, CXCL2, CXCL8, CYB561, CYB5R1, CYBA, CYFIP1, CYFIP2, CYP11A1, CYP27B1, CYP2C19, DAB2IP, DCDC2, DCTN1, DCX, DDB1, DDIT3, DDIT4, DDO, DEAF1, DEFB1, DERA, DGAT2, DGKB, DIABLO, DIAPH1, DKK1, DKKL1, DLG1, DLG4, DLG5, DLST, DLX1, DLX2, DLX5, DMAC2, DMAC2L, DMRT2, DMRTA1, DNAJB5, DNM2, DOK6, DOLK, DPAGT1, DPEP1, DPF2, DPYSL2, DPYSL4, DRD1, DRD2, DRD4, DRD5, DSG2, DST, DUSP10, DUSP15, DUSP3, DVL1, ECT2, EDA, EDN1, EEF1AKMT2, EEF2K, EFHC1, EFNB3, EGFR, EGR1, EGR2, EHD3, EIF2AK4, EIF2S1, EIF3B, EIF5AL1, ELANE, ELL3, ELN, EMILIN1, EN1, ENG, ENO1, ENPEP, ENTPD3, EOMES, EP300, EPHA3, EPHX2, EPO, EPOR, EPS8, ERBB4, ERC2, ERCC1, ERCC4, ERCC6, ERLIN2, ESCO2, ESRRA, EVI2B, EVI5L, EVX1, EVX2, EXOC2, EYA3, EZH1, F12, F2R, F2RL1, F7, FAAH, FABP1, FADS1, FAM168A, FBLN1, FBN1, FBXO31, FBXO6, FBXO9, FBXW8, FCER1G, FDPS, FERMT1, FES, FFAR2, FFAR3, FGA, FGB, FGF10, FGF2, FGF20, FGF8, FGFR1, FGFR3, FGR, FHIT, FIGN, FLNB, FLNC, FLOT2, FMR1, FOLR1, FOXA1, FOXE3, FOXG1, FOXJ1, FRS2, FRS3, FSCB, FTHL17, FXN, FXYD1, FYN, FZD1, FZD2, FZD4, FZD5, G6PD, GAL, GALNT5, GAS2, GATA1, GATA2, GATA3, GATB, GBA1, GCH1, GCK, GCLM, GDE1, GDF15, GDF3, GDF6, GFPT1, GGA1, GIP, GIPR, GIT1, GJB1, GK2, GLE1, GLG1, GLI1, GLI2, GLI3, GLMN, GLO1, GLRB, GLUL, GMPR, GMPS, GNA13, GNAT1, GNG12, GOPC, GOSR1, GOSR2, GOT2, GPAT4, GPD2, GPER1, GPI, GPLD1, GPM6A, GPR18, GPR37, GPR55, GPS1, GPS2, GPX1, GREM1, GRHL2, GRIA3, GRIN1, GRIN2A, GRK4, GSK3A, GSK3B, GSN, GSPT1, GSTM2, GSTM5, GSTO1, GTF2H2, GTF2H5, GUCA1B, GUK1, H1-0, H1-7, H2BC1, H2BC21, H3C4, H4C15, H4C3, H4C5, HACL1, HAUS1, HAVCR2, HBQ1, HBZ, HDAC1, HDAC4, HES1, HES4, HESX1, HEXA, HEXIM1, HEY1, HEYL, HFE, HGF, HIF1A, HIPK1, HLA-DOA, HLA-G, HMGA1, HMGB1, HMGB2, HMGCS1, HMGCS2, HMOX1, HNF4G, HNMT, HNRNPA0, HNRNPU, HNRNPUL1, HOXA11, HOXB6, HOXD10, HPX, HRAS, HRH1, HSP90AB1, HSPA1B, HSPA8, HSPD1, HTN1, HTR1B, HTR2B, HYAL1, HYAL2, HYAL3, IAPP, IARS1, ICA1L, ICAM1, ICOSLG, ID1, ID4, IDH3B, IDI1, IFI27, IFI44L, IFI6, IFIT2, IFITM2, IFNA14, IFNG, IFT122, IFT57, IGBP1, IGF1, IGF1R, IGF2, IHH, IL12RB1, IL17F, IL1A, IL1B, IL1RAP, IL1RN, IL2, IL20, IL31RA, IL36G, IL37, IL6, IL7, ILK, IMMP1L, INHA, INKA1, INS, INSIG1, IP6K2, IPO11, IQSEC2, IRAK3, IRS2, ITGA2, ITGA5, ITGAM, ITGB1, ITLN1, ITPKC, ITPR3, IWS1, IZUMO1, JAK3, JAM3, JAML, JPH2, JTB, KANK4, KAT5, KATNB1, KCNA5, KCNE5, KCNK18, KCNMB1, KDM1A, KDM4A, KDM5B, KDM6A, KDR, KIF20B, KIF22, KIF24, KIF5A, KIR2DL4, KIT, KLF1, KLF6, KLK6, KLRK1, KMO, KMT2D, KMT2E, KNG1, KPNA1, KPNA2, KPTN, KREMEN2, KRT25, KRT71, KRT84, KRTAP22-1, LAG3, LAMA5, LAMTOR1, LAMTOR2, LATS1, LBP, LCAT, LEFTY1, LEO1, LEP, LEPR, LGALS1, LGALS14, LIG3, LIG4, LIMS2, LIPG, LMO4, LMOD3, LRRC32, LRRK2, LRRN4, LUM, LY96, LYN, LYPD6B, LZTS3, MACF1, MACIR, MAG, MAGI3, MALSU1, MALT1, MAMSTR, MAN2A1, MAP2, MAP3K4, MAP3K5, MAP6D1, MAPK13, MAPK14, MAPK3, MAPK7, MAPKAPK5, MAPT, MBD2, MDH2, MDM4, MEAK7, MECP2, MEF2A, MEIOB, MEN1, MEOX2, MET, MFNG, MGAM, MGST1, MGST3, MICAL3, MICB, MIER1, MIS18A, MKRN1, MLC1, MLLT3, MMAA, MMADHC, MMD2, MMP14, MMP9, MOGAT3, MPC1L, MPC2, MPHOSPH8, MPPE1, MRE11, MRM1, MRM2, MRNIP, MRPL16, MRPL17, MRPL38, MRPL39, MRPS27, MSTN, MT-CO2, MT2A, MTERF4, MTOR, MTPN, MUCL1, MYB, MYC, MYD88, MYH11, MYH3, MYH7, MYL6, MYO1E, MYOCD, MYOM2, MYOZ1, NABP2, NACC2, NADK, NAGLU, NANOS2, NAP1L1, NAP1L3, NBN, NCAPD3, NCBP1, NCBP2, NCK1, NCSTN, NDEL1, NDOR1, NDUFB1, NDUFB9, NDUFS6, NECTIN2, NEDD4, NEDD4L, NEK3, NEK5, NELFE, NF1, NFATC4, NFKB1, NFKBIA, NFKBIZ, NGRN, NIM1K, NIPBL, NIPSNAP2, NISCH, NKX2-1, NKX6-2, NLGN1, NLGN2, NLRP7, NME5, NOD1, NODAL, NOG, NOS1, NOS2, NOS3, NOTCH1, NPFF, NPHS1, NPM1, NPPC, NPR2, NPY1R, NQO1, NQO2, NR1H2, NR1H4, NR4A3, NRARP, NRN1L, NRP1, NRXN1, NTF3, NTRK3, NUDT19, NUDT6, NUMA1, NUP107, NUP43, NUP50, NUP58, NUP62, NUP98, NXNL2, OGFR, OGT, OIP5, OPN1SW, OPN5, OPRK1, OPRL1, OR13C3, OR2A4, OR2AJ1, OR2F2, OR4D2, OR6B1, OSBPL8, OSTN, OTUB1, OXT, P2RX1, P2RX5, P2RY1, P2RY6, PAF1, PAK1, PAM16, PANX2, PARP1, PARP9, PATZ1, PAX4, PAX7, PCK1, PCNA, PCSK6, PCSK9, PDC, PDCD10, PDCD1LG2, PDE12, PDE1A, PDE2A, PDGFRB, PDHA2, PDK1, PDK4, PDLIM5, PDPN, PDPR, PDS5B, PDX1, PEAR1, PEMT, PER2, PGF, PGLYRP3, PGM1, PGP, PHACTR4, PHB2, PHF2, PHF23, PICK1, PIDD1, PIEZO1, PIK3C2A, PIK3CB, PIK3R4, PIK3R6, PIP4K2C, PIWIL2, PKIA, PKM, PKP2, PLA2R1, PLAAT5, PLAUR, PLB1, PLCB1, PLCB3, PLCE1, PLCG1, PLCH1, PLD6, PLEK, PLG, PLK2, PLK4, PLK5, PLPPR5, PLS1, PLSCR4, PMAIP1, PNLDC1, PNLIP, PNOC, POC1B, POLD1, POLE3, POLK, POLR2C, POLR2G, POLR2K, POMGNT1, POMT2, POT1, POU3F1, PPARA, PPARG, PPBP, PPFIA3, PPIA, PPIP5K1, PPM1A, PPP1CA, PPP1CB, PPP1R13L, PPP1R14B, PPP1R1B, PPP1R3C, PPP1R3F, PPP2CB, PPP2R2C, PPP3CA, PPP3CB, PPP4C, PRAG1, PRDM9, PRDX3, PRELID3B, PRF1, PRKAA1, PRKACA, PRKAG2, PRKAR1A, PRKCD, PRKCE, PRKCQ, PRKCZ, PRKD1, PRLR, PRMT5, PRMT6, PRNP, PRODH, PROM1, PROX1, PRRT2, PRRX1, PRXL2B, PSCA, PSMA3, PSMB10, PSMB11, PSMB2, PSMB3, PSMD10, PSMD12, PSMD5, PSME2, PSME4, PTEN, PTGDR, PTGDS, PTGER4, PTGES2, PTGS2, PTH, PTK2, PTK2B, PTK6, PTK7, PTN, PTPA, PTPN1, PTPN2, PTPN22, PTPRC, PTPRK, PTPRN, PTPRO, PTPRT, PTTG1IP, PTTG2, PVALEF, PVR, PYCARD, PYGL, PYGO2, RAB10, RAB11FIP2, RAB11FIP4, RAB20, RAB27A, RAB29, RAB3A, RAB3B, RAB7A, RAB7B, RAC1, RAC2, RACGAP1, RAD17, RAE1, RAP1A, RAP1B, RAPGEF1, RAPGEF4, RARA, RASGRP4, RBM22, RDH10, RDH14, RDX, REG3A, RELL2, RELN, REN, REST, REV1, RFT1, RGN, RGS14, RGS4, RHD, RHNO1, RHOB, RHOBTB2, RHOD, RIOK3, RIPK2, RMI2, RNASE10, RNASE8, RNASET2, RND1, RNF10, RNF112, RNF13, RNF185, RNF187, ROBO2, ROCK1, ROMO1, ROR2, RP1, RPL23, RPL24, RPL26, RPL36A, RPL37A, RPLP0, RPRD1B, RPS19, RPS6KA4, RPS6KB1, RPS9, RRM2B, RRN3, RSAD2, RTN4, RYR2, S100A10, S100B, S1PR1, S1PR4, SAMTOR, SAR1B, SASH1, SBNO2, SCAMP5, SCARB1, SCARF1, SCIN, SCN4A, SCN5A, SCRIB, SCRT2, SDC1, SDSL, SEC23IP, SELE, SEMA3D, SEMA4A, SEMA4C, SEMA4D, SENP6, SERINC3, SERPINH1, SESN2, SETD1B, SEZ6, SFRP1, SFRP2, SFXN2, SGCB, SH3RF2, SHANK1, SHISA2, SHLD1, SHLD3, SIGLEC15, SIN3A, SIRT1, SIRT2, SIRT4, SLC12A5, SLC12A9, SLC17A8, SLC18A1, SLC1A1, SLC22A2, SLC24A4, SLC25A38, SLC26A6, SLC27A2, SLC29A1, SLC31A1, SLC35C1, SLC37A1, SLC39A5, SLC43A2, SLC44A1, SLC5A10, SLC5A12, SLC6A1, SLC6A20, SLC7A11, SLC7A2, SLC9A5, SLFN14, SLITRK6, SMAD3, SMAD5, SMAD7, SMARCA1, SMARCD3, SMG6, SMO, SMPD3, SMTNL1, SMURF2, SMYD2, SNAP25, SNCA, SNF8, SNX3, SOD1, SORL1, SOST, SP1, SP100, SPAG5, SPAST, SPATA32, SPINK5, SPINT3, SPIRE1, SPN, SPOCK2, SPRED2, SPTA1, SPTBN5, SRD5A2, SRF, SRGAP2, SRM, SRPK2, SRSF2, SSB, STAM, STAT5B, STK3, STK39, STMN1, STRA6, STX18, STX4, STXBP4, STYX, SUCNR1, SURF4, SVIP, SWAP70, SYNCRIP, SYNPO, SYT11, SYT17, SYT2, TACR1, TADA3, TAL1, TAMALIN, TAP1, TBX1, TBX20, TBX3, TBXAS1, TCAF2, TEC, TECR, TEK, TERB1, TERB2, TERF1, TERF2, TESPA1, TET3, TFRC, TGFA, TGFB1, TGFB2, TGFBR2, TGFBR3, THTPA, TIAM1, TICAM2, TIGAR, TIMM17A, TIPARP, TJP1, TLK2, TLL2, TLR1, TLR3, TLR4, TMCC1, TMEM131L, TMEM176A, TMIGD2, TMOD1, TMSB10, TMSB4X, TNFAIP3, TNFAIP8, TNFRSF10A, TNFRSF10B, TNFRSF11B, TNFRSF21, TNFSF18, TNIK, TNKS, TOPAZ1, TOPBP1, TP53, TP63, TRAF6, TRAPPC6B, TRIAP1, TRIB3, TRIM67, TRIM9, TRMT13, TRNP1, TRPV1, TSC1, TSC2, TSG101, TSPO, TST, TTC7A, TTC7B, TTF2, TUBA1B, TUT7, TXLNG, TXNDC5, TYROBP, UBC, UBE2B, UBE2O, UBQLN2, UBR5, UBXN1, UBXN2A, UCHL5, UCK1, UGCG, UGT8, UHMK1, ULK2, UNC119, UNC5CL, UNCX, USO1, USP39, USP9X, UVSSA, VANGL2, VCL, VEGFA, VIT, VPS18, VPS33A, VPS4B, VTN, VWC2L, WAC, WAPL, WAS, WDR19, WDR36, WFDC5, WFS1, WIPI1, WNT16, WNT2B, WNT3A, WNT4, WNT5A, WNT7A, WNT9B, XDH, XPO5, XPO6, XRCC5, YBX1, YME1L1, YTHDC2, YWHAG, ZBP1, ZBTB7A, ZBTB7B, ZBTB7C, ZC3H10, ZC3H12D, ZC3H8, ZDHHC23, ZDHHC3, ZFP36, ZFP36L1, ZFPM1, ZFYVE27, ZKSCAN3, ZNF207, ZNF268, ZNF274, ZNF385B, ZNF622, ZNF658, ZNF675, ZNF683, ZNF703, ZP3, ZPR1
Column: bt-30-1-98-supple2.xlsx-GO_BP-Unnamed_69

Genes (1427): A1CF, A3GALT2, AACS, ABL1, ABT1, ACACB, ACADVL, ACE2, ACKR5, ACOX2, ACSF3, ACSM1, ACTB, ACVR1, ACVR1C, ACVR2B, ADAM17, ADAM21, ADAT2, ADCY2, ADCY3, ADCY5, ADD2, ADD3, ADGRB1, ADGRG6, ADGRL3, ADH7, ADIPOQ, ADIPOR1, ADORA2B, ADRA1A, ADRA1B, ADRA2A, ADRA2B, ADRB2, ADSS1, AEBP1, AGER, AGO4, AGPAT1, AGPS, AGR2, AGT, AGTPBP1, AHCYL1, AHNAK, AIRE, AKAP6, AKR1B1, AKR1B10, AKR7L, AKT1, AKT2, ALAS1, ALDH1A3, ALX4, AMOT, ANAPC16, ANGPT1, ANK2, ANK3, ANKFY1, ANKH, ANKRD13B, ANKRD53, ANKRD6, ANLN, ANO1, ANXA6, AP1G1, AP2A1, APLN, APOA1, APOBR, APOE, APOM, APP, APPL2, ARAF, ARC, ARF1, ARF6, ARG1, ARHGAP36, ARHGAP44, ARHGAP6, ARHGDIA, ARHGDIB, ARHGEF2, ARPP19, ARRB1, ARRB2, ASAH1, ASPH, ASS1, ASTL, ATCAY, ATF7IP, ATG4A, ATG7, ATM, ATOH7, ATP10A, ATP1A2, ATP5IF1, ATP5PO, ATP7B, AURKAIP1, AXL, AZIN1, AZIN2, B4GALT7, BAIAP2L1, BAK1, BANK1, BAX, BBC3, BBS12, BCL2, BCL6, BCL9, BDKRB1, BDKRB2, BEND3, BHLHA15, BHMT2, BICD1, BIN1, BIRC5, BLOC1S1, BLOC1S3, BLOC1S6, BMP2, BMP4, BMP7, BMPR2, BOD1, BPI, BRAF, BRCA2, BRSK1, BSCL2, BTBD7, BTG2, BTK, BTNL3, BTNL9, BUB1, BUD23, C1QL1, C2CD2L, C3AR1, C9orf72, CA2, CAB39, CACNA1D, CACNA1I, CACNG7, CALCA, CALM3, CAMK2D, CAPN10, CAPN2, CAPN7, CARD16, CARM1, CASP9, CATSPER1, CATSPER4, CATSPERD, CAV1, CAV3, CBARP, CCAR2, CCBE1, CCDC124, CCDC39, CCL19, CCL2, CCL22, CCL5, CCM2, CCM2L, CCN3, CCNB1, CCNH, CCNK, CCR3, CCR4, CCR7, CCT2, CCT4, CCT6A, CCT8, CD109, CD160, CD177, CD2, CD248, CD27, CD28, CD2BP2, CD300A, CD36, CD38, CD40LG, CD53, CD6, CDC42EP4, CDC42EP5, CDC50B, CDC73, CDHR1, CDK1, CDK5R1, CEACAM16, CEBPB, CENPE, CEP135, CEP43, CHERP, CHGA, CHI3L1, CHMP1B, CHRM1, CHRNA1, CHRNA4, CHRNA7, CHST11, CHST6, CIART, CIB1, CIDEA, CILK1, CIRBP, CITED1, CLASP1, CLASP2, CLASRP, CLCN4, CLDN1, CLDN5, CLEC4E, CLEC4G, CLIC1, CLIC2, CLIC6, CLP1, CLPX, CLSTN1, CLTC, CLU, CMTM7, CMTR1, CNEP1R1, CNGB1, CNOT10, CNOT11, CNOT9, CNP, CNR1, CNST, CNTD1, COL1A1, COL3A1, COL4A1, COL4A4, COLEC10, COPG1, CORO1A, CORO1C, CPEB2, CPLANE2, CPLX3, CPNE9, CPS1, CPT1C, CRABP2, CRB1, CRBN, CREBBP, CRHR1, CRK, CRKL, CRP, CRTC1, CRY2, CRYGS, CSF1R, CSGALNACT1, CSK, CSN2, CSNK1D, CSNK2A2, CSNK2B, CSPP1, CST9L, CTDNEP1, CTNNA2, CTNNB1, CTRB1, CTSH, CUL3, CUL7, CXCL3, CXCL8, CXCL9, CXCR1, CYB5D2, CYBA, CYBB, CYGB, CYLD, CYP11B1, CYP11B2, CYP1A1, CYP2C8, CYP51A1, DAB2IP, DAZ1, DBF4, DCTN3, DCXR, DDB1, DDRGK1, DDT, DDX3X, DECR2, DGAT1, DGKG, DIAPH1, DICER1, DISC1, DKK3, DLC1, DLG1, DLL1, DLL3, DLL4, DLX2, DLX5, DMC1, DMD, DNAAF1, DNAH11, DNASE2, DNLZ, DNM2, DNM3, DNMT1, DPAGT1, DPM1, DRAXIN, DRD1, DRD2, DRD3, DSC2, DSCAM, DSP, DSPP, DST, DTNBP1, DTX3L, DUOXA2, DUSP10, DVL1, DYNLT2B, DYRK2, ECM1, ECRG4, EDAR, EDN3, EEF2, EFNA1, EGFR, EGLN1, EGLN2, EGR2, EGR3, EIF2AK2, EIF2B1, EIF3H, EIF5A2, EIF6, ELANE, ELMO2, ELOVL3, ELOVL5, EMD, EMILIN1, EN2, ENDOU, ENTPD4, EP300, EPAS1, EPB41L3, EPHA1, EPHB1, EPHB3, EPO, ERCC1, ERCC5, ERCC6, EREG, ERFE, ERG28, ERH, ERLIN2, ERN1, ERO1A, ERP44, ESM1, ESPL1, ESR1, ETV5, EXOC4, EXOSC6, EXOSC7, EXT1, EYA1, EZH2, F2, F3, F7, F9, FABP4, FABP7, FADS3, FAF1, FAH, FAM111A, FAM3D, FAP, FAT1, FBL, FBRS, FBXL5, FBXO22, FBXO4, FBXO7, FBXW4, FBXW7, FCER1G, FCGR2B, FCN1, FCRL3, FECH, FERMT1, FERMT3, FGA, FGB, FGD1, FGF1, FGF10, FGF13, FGF19, FGF7, FGF9, FGFBP3, FGFR2, FLCN, FLNA, FLT1, FLT3LG, FMR1, FN1, FOLR1, FOLR2, FOXA1, FOXF1, FOXH1, FOXJ2, FOXO4, FOXP3, FREM1, FRK, FRS2, FSHB, FTCD, FUNDC1, FXYD3, FYN, FZR1, GABARAPL2, GADD45A, GAL, GATA1, GATA3, GATA4, GBA1, GBF1, GBP1, GBX2, GCFC2, GCG, GCLC, GCNT2, GDF15, GDF9, GDNF, GEM, GEN1, GHRH, GHRL, GIPC1, GLE1, GLI2, GLI3, GLIS2, GLMN, GNAI2, GNAS, GNAT2, GNB1, GNMT, GNRH1, GOLGA4, GOLPH3, GOPC, GORASP1, GOT1, GPAT4, GPER1, GPI, GPR15LG, GPR183, GPR21, GPR26, GPR84, GPS2, GRB2, GREM1, GRHL3, GRID1, GRID2, GRIK2, GRIK5, GRIN2A, GRIN2B, GRIP1, GRK2, GRN, GSG1L, GSK3A, GSK3B, GSTK1, GSTO2, GSTP1, GSTZ1, GTF2B, GTF2H3, GTSE1, GUCA2A, GUCA2B, GZMB, H1-2, H3C15, H3C3, H4C13, H4C8, HAND1, HAND2, HAUS2, HBEGF, HBZ, HDAC2, HES1, HES3, HEXB, HEY2, HGF, HIPK2, HJV, HK1, HK2, HLA-DOB, HMBOX1, HMGA2, HMGB1, HMGCR, HMGCS1, HMOX1, HNF4A, HNRNPD, HNRNPU, HOMER1, HOMER3, HOOK1, HOXA1, HOXA11, HOXA2, HOXB7, HP1BP3, HPCA, HPGDS, HPSE, HRH1, HRH2, HS3ST4, HSF1, HSPA1L, HSPA9, HSPB6, HSPD1, HTN3, HTR2A, HYAL3, HYOU1, HYPK, ICAM1, ID1, ID2, IDO1, IDO2, IFI16, IFIT1, IFNA16, IFNG, IFNK, IFNL2, IFNW1, IFRD1, IFT25, IFT52, IFT88, IGF1R, IGF2, IGFBP3, IGSF22, IHH, IKBKB, IL10, IL13, IL17RE, IL18, IL18R1, IL1B, IL1RAP, IL1RN, IL2, IL20RB, IL23A, IL27, IL34, IL36A, IL36RN, IL5, IL6R, ILDR1, ILK, IMPA1, INAVA, INHBA, INHBB, INPP5J, INPP5K, IP6K1, IP6K3, IPCEF1, IPPK, IQGAP2, IRS1, ITGA7, ITGA8, ITGB2, ITPKA, ITPKB, JAG1, JMJD6, JMY, JUN, JUP, KAT2A, KAT5, KAZN, KCNA1, KCNB1, KCNC4, KCNE4, KCNT2, KDM5B, KDR, KHDRBS1, KHSRP, KIF5B, KIT, KLF1, KLF15, KLHL15, KMT2A, KNL1, KPNA3, KPNB1, KREMEN1, KRT1, KRT24, KRT79, KRT85, LAG3, LAMTOR1, LANCL1, LARP1, LATS1, LCN2, LDB1, LEP, LHX1, LIF, LIG4, LILRA2, LILRB1, LILRB4, LIM2, LIMCH1, LMNA, LNPEP, LONP2, LPAR1, LPAR2, LPAR3, LPCAT1, LRG1, LRP2, LRP6, LRP8, LRRC4B, LRRC55, LRRK2, LSM10, M1AP, MAD2L2, MADD, MAFB, MAML3, MAP2K3, MAP2K6, MAP2K7, MAP3K7, MAP3K8, MAP4K4, MAP7, MAPK14, MAPK3, MAPKAPK2, MAPT, MAS1, MATN1, MATN4, MAX, MCCC1, MCRS1, MDFI, MDFIC, MDK, MDM2, ME2, MEAK7, MECP2, MED20, MEF2C, MEIOC, MEIS1, MEN1, MESP1, MET, METRNL, METTL2A, MGA, MGMT, MGST1, MGST2, MICALL2, MIDN, MIF, MIMS2, MINK1, MIS12, MLH1, MLKL, MLYCD, MMD2, MMP14, MOG, MOV10L1, MPC2, MPL, MPO, MRPL36, MRPL39, MRPS14, MRPS21, MSL3, MSN, MSTN, MT-ATP6, MT-CO2, MT3, MTOR, MTX1, MUC13, MUC21, MYB, MYBBP1A, MYH10, MYH9, MYL2, MYLK3, MYO1C, MYO3A, MYOC, MYOZ1, MYRIP, NANOS1, NAP1L4, NASP, NBN, NCAPH2, NCK2, NCOA3, NCOA7, NDC1, NDFIP1, NDP, NDRG4, NDUFA13, NDUFB10, NDUFB2, NDUFS3, NDUFS8, NECTIN2, NEDD1, NEDD4L, NES, NET1, NEUROD2, NF1, NFE2L2, NFKB1, NFKBIA, NGF, NIN, NKX2-5, NKX3-1, NLGN3, NLRP1, NLRP6, NLRP7, NME5, NME7, NOC2L, NOCT, NOP53, NOS1, NOTCH1, NOTCH3, NPC1, NPEPPS, NPLOC4, NPM2, NPPC, NPVF, NPY1R, NPY2R, NR1D1, NR1H4, NR2E1, NR4A3, NRDE2, NRG1, NRP2, NSMCE3, NTRK3, NUDT14, NUDT9, NUMA1, NUP133, NUP210, NUP43, NUP50, NUP54, NUP93, NUSAP1, ODAD2, OGG1, ONECUT1, OPHN1, OR10H4, OR13C4, OR13C5, OR14L1, OR2F2, ORAI1, OSBPL8, OSM, OTC, OTUB1, OXCT1, OXT, OXTR, P2RX3, P2RX7, P2RY10, P2RY11, P2RY2, P2RY6, PABPC1L, PACSIN3, PAK1, PALS1, PAOX, PARK7, PARP4, PATL2, PAX2, PAX5, PAX6, PCBD2, PCBP4, PCDH11X, PCK2, PCNT, PCSK5, PDCD10, PDCD4, PDE10A, PDE1A, PDE4D, PDE6A, PDGFA, PDGFRB, PDHB, PDK2, PDPK1, PDPN, PDZD8, PDZK1, PEA15, PECAM1, PELI2, PENK, PEX7, PGLYRP4, PHACTR1, PHLPP2, PIK3AP1, PIK3R4, PIK3R6, PIN1, PIP5K1C, PITPNM2, PIWIL4, PKD1, PKN1, PKP3, PLA2G1B, PLAA, PLCB1, PLCE1, PLCG1, PLEKHA1, PLK1, PLN, PLPP3, PLXNB2, PLXNB3, PMAIP1, POLA1, POLD2, POLD4, POLR1E, POLR2A, POLR2D, POLR2H, POLR2L, POLR3F, POLR3GL, POLR3K, POM121, POR, POSTN, POU3F2, POU4F3, PPARA, PPARD, PPIB, PPIP5K2, PPM1B, PPP1R17, PPP1R3D, PPP1R3E, PPP1R3F, PPP2R3A, PPP2R3C, PPP3CB, PRAF2, PRDM1, PRDM7, PRDX5, PRKAA2, PRKACA, PRKACB, PRKCB, PRKCD, PRKCZ, PRLHR, PRMT2, PROX1, PRPF8, PRRT2, PRTN3, PSAP, PSD4, PSEN1, PSMA4, PSMB11, PSMB3, PSMB4, PSMC1, PSMD10, PSMD11, PSMD13, PSMD7, PSMF1, PTAFR, PTBP1, PTEN, PTGER2, PTGFR, PTGIS, PTGS2, PTH2R, PTHLH, PTK2, PTP4A3, PTPN11, PTPN2, PTPN22, PTPRC, PTPRD, PTPRM, PTPRS, PTX3, PUM2, PUS7, PVR, PYCR1, PYDC2, PYGM, PYGO1, PYGO2, RAB11A, RAB11B, RAB26, RAB3A, RAB3C, RAB3GAP2, RAB43, RAB5A, RAB7B, RAC2, RAC3, RACGAP1, RAD23A, RAD51AP1, RAE1, RANGRF, RAP1B, RAPGEF1, RARB, RARRES2, RASGRP4, RBBP6, RBCK1, RBL2, RBM11, RBM15, RBM17, RBMXL1, RBP4, RDH14, REEP6, REG3G, RELA, RELN, RERE, RFTN1, RFWD3, RHOA, RHOBTB2, RHOQ, RHOT1, RIF1, RILPL1, RIPK1, RMI1, RNASE7, RND1, RNF112, RNF139, RNF157, RNF207, RPA4, RPE65, RPL14, RPL26, RPL38, RPLP0, RPLP1, RPS10, RPS3, RPS6KB1, RRAGA, RSPO2, RTN4R, RTN4RL1, RUFY3, RUSC1, RWDD1, RYR2, S100A1, S100A7, SACS, SAMD8, SAMHD1, SC5D, SCAP, SCG2, SCN5A, SCRIB, SDC2, SDC4, SDF4, SDK1, SEC13, SEC22B, SEC24C, SELENON, SEMA3A, SEMA3D, SEMA3E, SEMA3F, SEMA4A, SEMA4B, SEMA6A, SENP1, SENP3, SERINC5, SERP1, SERPINA1, SERPINE1, SESN1, SETD2, SETX, SFRP1, SFRP4, SGCD, SGMS1, SH2B2, SH3BGRL3, SH3BP1, SH3RF2, SHANK2, SIAH2, SIGLEC15, SIGLEC16, SIRPA, SIRT1, SIRT2, SIX2, SKI, SLC11A1, SLC12A1, SLC13A5, SLC18A2, SLC1A3, SLC22A4, SLC22A5, SLC26A1, SLC26A11, SLC27A1, SLC30A8, SLC31A2, SLC33A1, SLC34A1, SLC37A2, SLC38A3, SLC38A4, SLC38A6, SLC39A10, SLC4A3, SLC4A5, SLC52A2, SLC5A7, SLC5A8, SLC66A1, SLC7A11, SLC7A4, SLC7A7, SLC8A2, SLC9A1, SLF1, SLFN14, SLIT2, SLITRK6, SLX1B, SMAD2, SMARCA4, SMG6, SMO, SMPD4, SNAI2, SNCA, SNF8, SNX12, SNX17, SOCS3, SOD1, SORCS3, SOS1, SOST, SOX1, SOX11, SOX17, SOX4, SOX7, SOX8, SOX9, SPAAR, SPATA46, SPINK5, SPINT2, SPO11, SPRY4, SQLE, SQSTM1, SRC, SREBF1, SRI, SRSF1, SRSF3, SSTR1, ST8SIA4, STAR, STAT5A, STAT5B, STEAP4, STK11, STK11IP, STK26, STK4, STMN2, STRAP, STXBP4, STYXL1, SUCNR1, SUMO1, SUN5, SUPT20H, SUPT5H, SUPV3L1, SURF1, SYCP3, SYDE1, SYF2, SYK, SYT6, TAB2, TAB3, TAC1, TACR3, TACSTD2, TAF1, TAL1, TAOK3, TAP2, TAPBP, TARBP1, TAT, TBC1D10A, TBC1D15, TBC1D20, TBC1D32, TBL1Y, TCF3, TCF7L2, TCOF1, TCTN1, TENT4A, TERT, TET2, TFAP2A, TFAP4, TFPI, TGFB1, TGFB2, TGFBR1, TGM3, TIGAR, TLR2, TLR4, TMED9, TMEM100, TMEM102, TMEM109, TMEM126A, TMEM129, TMEM131L, TMEM165, TMEM178A, TMEM204, TMEM33, TMEM38A, TMOD4, TNFAIP3, TNFRSF10A, TNFRSF11A, TNFSF13B, TNFSF4, TNKS, TOM1L2, TOMM40, TOP2A, TOPBP1, TOR1A, TOX3, TP53BP2, TPR, TPSAB1, TRAK1, TRAPPC5, TRARG1, TREM2, TREX1, TRH, TRIAP1, TRIM15, TRIM21, TRIM24, TRIM25, TRIM38, TRIM71, TRMT10B, TRMT2B, TRPM6, TRPM8, TSG101, TSHZ3, TSPAN15, TSPYL5, TTBK2, TUBA1A, TUBB3, TUBB8, TULP3, TUSC2, TWF1, TWIST1, TYRO3, TYROBP, UBA52, UBAC2, UBE2J1, UBE2J2, UBL5, UBQLN1, UBR5, UCHL1, UGT8, UNC13A, UNC13B, UQCC1, USH1G, USP4, VAMP8, VAV3, VEGFA, VIL1, VMA12, VPS13D, VPS16, VPS35, VPS35L, VWA2, WAC, WAPL, WBP4, WDR35, WEE2, WHRN, WIPF2, WIPI2, WNK1, WNT1, WNT2, WNT3, WNT3A, WNT4, WNT5A, WNT7A, WNT7B, WNT9B, WRAP53, WWC3, XAF1, XCL1, XIRP1, XRCC5, XRCC6, YES1, YTHDF2, YWHAE, YWHAH, ZBTB16, ZBTB7A, ZBTB7B, ZC3H12A, ZC3H12D, ZC3H3, ZDHHC11B, ZFYVE27, ZFYVE28, ZKSCAN3, ZNF207, ZNF268, ZNF326, ZNF658
Column: bt-30-1-98-supple2.xlsx-GO_BP-Unnamed_70

Paper: PMC8724844 (part 38 of 138)
